Paper: PMC13606546
Gene lists read by software from the paper's tables and supplementary files (Rummagene). Names were converted to human gene symbols, whatever the organism studied; row order is not kept.

Column: v1.xml-Table_2-Targeted_DUBs
Genes (21): JOSD1 JOSD2 OTUB1 UCHL1 UCHL3 USP1 USP10 USP11 USP13 USP2 USP20 USP21 USP22 USP24 USP28 USP30 USP31 USP4 USP5 USP8 USP9X
